Source: Rummagene, which extracts columns of genes from supplementary tables. Genes are given as human symbols even where the study used another organism, and not in the table's order.

Genes (12): ATG16L1, TPPP, INAVA, UBA7, IRGM, LITAF, GPR65, PEX13, SMURF1, UTS2, SLC22A4, RUFY4
Column: v1.xml-Table_1-Gene

Paper: PMC6069523
